Paper: PMC6669559
Gene lists read by software from the paper's tables and supplementary files (Rummagene). Names were converted to human gene symbols, whatever the organism studied; row order is not kept.

Column: fimmu-10-01738.nxml--Gene
Caption: determined using the 2−ΔΔCt method (24). Primers for the genes analyzed are listed in **Table 2**  qRT-PCR primer listTNF-αIFN- γIL-1βIL-2IL-4IL-6IL-10IL-13IL-17TGF-βT-betRoRγTFOXP3β-actinGAPDHHPRT
Genes (10): FOXP3, GAPDH, HPRT1, IL10, IL13, IL17A, IL2, IL4, IL6, TBX21
